Paper: PMC12372641
Gene lists read by software from the paper's tables and supplementary files (Rummagene). Names were converted to human gene symbols, whatever the organism studied; row order is not kept.

Column: nihms-2101920.nxml-TABLE_I-Abbreviation_1
Genes (6): LPO LTA LTF POMT1 RGN TGM1
